Paper: PMC2797937
Source: Rummagene, which extracts columns of genes from supplementary tables. Genes are given as human symbols even where the study used another organism, and not in the table's order.

Column: supp_db09-0923_db0923_Online_appendix_Tables_2-7_and_9-10.xls-Supplementary_Table_2-Unnamed_2; supp_db09-0923_db0923_Online_appendix_Tables_2-7_and_9-10.xls-Supplementary_Table_3-Unnamed_2; supp_db09-0923_db0923_Online_appendix_Tables_2-7_and_9-10.xls-Supplementary_Table_4-Unnamed_2; supp_db09-0923_db0923_Online_appendix_Tables_2-7_and_9-10.xls-Supplementary_Table_5-Unnamed_2; supp_db09-0923_db0923_Online_appendix_Tables_2-7_and_9-10.xls-Suplematery_table_6-Unnamed_2; and 1 more
Caption: Online-Only Appendix
Genes (28): ADAM30 ADAMTS9 ADIPOR1 ADIPOR2 BCL11A CAPSL CLEC16A CTLA4 DCD ENPP1 FTO HHEX IFIH1 IGF2BP2 IL2RA INS ITPR3 JAZF1 KCNJ11 LPIN2 NOTCH2 PPARG PTPN22 SLC30A8 TCF7L2 TSPAN8 VEGFA WFS1
